Source: Rummagene, which extracts columns of genes from supplementary tables. Genes are given as human symbols even where the study used another organism, and not in the table's order.

Genes (48): BATF3, BCL10, C5, CACNB3, CAMK4, CAV1, CCL22, CCL25, CCL5, CCR1, CD27, CD40, CKLF, CSK, CXCL10, FYB1, GATA3, GIMAP5, HLA-DPB1, HLA-G, IL16, IL19, IL1A, IL1B, IL23R, IRAK3, ITK, LGALS1, LILRB1, MLST8, PAG1, PAK2, PLCG1, PSEN2, PTGER4, SEMA4A, SOCS5, SPI1, STAT4, STAT6, SYK, TICAM1, TXK, UBA52, UBASH3A, VASP, ZAP70, ZFPM1
Column: v1.xml-Table_2-GENE

Paper: PMC5024570
